Paper: PMC5727871
Gene lists read by software from the paper's tables and supplementary files (Rummagene). Names were converted to human gene symbols, whatever the organism studied; row order is not kept.

Column: 12935_2017_488_MOESM8_ESM.xlsx-Variant_Color_Coding-Shared_and_non-shared_mutations_after_removal_of_SNPs
Caption: and for exome sequencing. The SNVs unique to each clone were identified (Additional file **8**)  Additional file 8. WM9 subclones
Genes (36): NEB, XIRP2, DNAH10, SPTA1, PCDH15, RELN, DNAH3, APC, PKHD1, NEFH, ADGRV1, PCDHAC2, FAT3, DNAH5, DST, PCLO, DNAH8, SPTAN1, ANK2, COL11A1, SYNE2, DSCAM, MUC16, MUC4, FAT4, FLG, MUC17, DNAH7, NF1, PLEC, PCDHGC5, FBN2, SYNE1, TTN, FNDC3A, DNAH11

Column: 12935_2017_488_MOESM8_ESM.xlsx-PROVEAN_output_unique_var-Unnamed_19
Caption: and for exome sequencing. The SNVs unique to each clone were identified (Additional file **8**)  Additional file 8. WM9 subclones
Genes (11): NF1, MUC4, DNAH5, NEFH, PCLO, DSCAM, DNAH11, TTN, DNAH8, PCDH15, MUC16

Column: 12935_2017_488_MOESM8_ESM.xlsx-Summary_of_shared_variants-HUGO_Symbol
Caption: and for exome sequencing. The SNVs unique to each clone were identified (Additional file **8**)  Additional file 8. WM9 subclones
Genes (34): MUC4, COL11A1, FAT4, NEB, DNAH10, DNAH8, FLG, ANK2, DNAH5, DNAH3, SYNE1, NEFH, RELN, MUC16, MUC17, FAT3, ADGRV1, SPTA1, TTN, SPTAN1, DNAH11, PCLO, PCDHGC5, PLEC, PCDHAC2, FBN2, NF1, DST, XIRP2, PCDH15, PKHD1, DSCAM, SYNE2, DNAH7

Column: 12935_2017_488_MOESM12_ESM.xlsx-CPCR_Mut_per_Barcode-Hugo_Symbol
Caption: were obtained as indicated in “Materials and methods”, with further detail in Additional file **12**  Additional file 12. Raji B-cell phalloidin
Genes (35): DNAH8, MUC4, APC, SPTAN1, TTN, DST, PKHD1, DNAH7, DNAH5, NF1, PCDH15, XIRP2, MUC17, DSCAM, FAT4, PCDHGC5, DNAH3, SYNE1, FAT3, RELN, FLG, FBN2, COL11A1, ADGRV1, ANK2, DNAH10, DNAH11, MUC16, SYNE2, PLEC, NEFH, PCLO, NEB, SPTA1, PCDHAC2

Column: 12935_2017_488_MOESM2_ESM.xlsx-Sheet1-HUGO
Caption: The exome sequences for the bladder cancer specimens were obtained exactly as described [**2**]  Additional file 2. BLCA1 mut counts
Genes (1031): RYR2, CHRNA1, SCRIB, HLA-DPB1, GALNT10, ABCA13, CCNL2, OR12D2, PIEZO2, NIPA2, TSHB, PRB1, TTYH3, FLNC, EIF2AK2, COL5A1, FSIP2, OR13C5, CDC27, ARNT, CMTR1, TBC1D19, NEBL, FOXP2, SLC7A8, MYO5B, UFM1, TP53BP2, INSRR, ACOT4, GPALPP1, FAM178B, CST6, GCDH, ADORA3, FAAH, NPHP3, PARP14, F8, TRPM4, TRIP11, BOC, PLAAT5, ANKRD26, SPMIP9, CACNA1F, ITGAM, AP2A2, DMTN, NF1, GLI4, OSBP2, SMOC1, MDC1, DYNLT3, MSANTD3-TMEFF1, TSC2, SMARCA5, TLN2, DNER, ENTR1, ARHGAP44, TASP1, DRC8, LAT2, MTMR11, AGFG1, UNC13A, PPAN-P2RY11, SLC22A16, VPS54, TEX264, CHCHD4, NHERF2, TASOR2, SERPINF1, RP1L1, CARD14, CACNA1I, PDE9A, GJB2, NPAS3, STEAP1, SBK1, CDC37L1, TPR, OBSCN, DIS3L2, ENPP3, CDCA7L, CTU2, AKAP12, ANKRD36, GPATCH4, FAAP100, C11orf21, SYPL2, C6orf132, PARP6, CACNA1A, DRD4, DOCK7, PDE4D, DISC1, ARHGEF16, ELF4, CACTIN, BHLHE22, DOCK4, GGA1, RAD50, MTCH2, HLA-DRB5, SMIM23, INPP5A, CDH13, ALPG, RIPOR1, ERBB3, TCERG1L, ZNF800, TRIB2, HCFC1, HSPB2, PLEKHG2, CTNND2, CASTOR1, CEP164, ANTKMT, PLVAP, ITK, LGR4, MCUR1, EDN3, XKR6, KCNQ4, SLC5A1, CYP2D7, LGALS9C, SCAP, KIAA1614, ALDH5A1, IST1, MMP25, TEPSIN, MEIS3, PUF60, CAPS, FHL2, BIN1, TRPC4AP, CNKSR1, KAT2B, TCEAL4, FUNDC2, TTC16, SPIDR, PKN3, MNT, BLTP1, LTBP3, PEX13, PUM1, ZNF365, ZFPM1, ATG2B, RYR3, NDN, SRC, RAP1A, SRGAP3, KIR2DL3, C3orf80, NCOA4, FRG2C, TMEM259, GPI, ABCB8, FMN1, FKBP10, GNAS, BDP1, PDE8A, NXNL1, CCDC154, SEMA4G, STAC2, C1orf105, TNPO2, MUC5AC, ZBED1, CYP11B2, SSR4, ACAT2, SLC4A4, LARP4, GPR27, CEMIP2, ELFN1, HADHB, FCRL5, ANKRD30A, ATL1, COX10, EPB41L3, COG2, MAPK11, SMPDL3B, RPL3L, CLCNKB, ISYNA1, MFSD6, DDOST, GABPB1, KDM4C, ADGRE1, TRIP10, CSPP1, PABPC3, PTGER1, DKC1, RAB40A, WDR64, F5, ZFP36L2, HLA-DQB1, PNPLA6, MUCL3, CARM1, TMEM62, RPL7A, PSMD8, EPOR, ACOT1, MYPOP, NBPF14, TP53, SLC12A5, ERICH1, C11orf58, CTPS1, CLEC7A, SERHL2, UBE2D3, RNASEH2A, CFP, RAMP1, MTRF1L, GOLGA5, ERMAP, VCX3A, BRD2, CFAP46, DMD, SLC30A10, ZBTB10, ALG13, CCNJL, PPP4R2, KCNQ3, NPEPL1, FMN2, B9D2, BPIFB2, ANK2, TAS2R46, UBQLN1, ASIC1, SCN4A, MAS1L, KDM8, ABCG5, POLD1, GPR108, NAP1L1, ZFAT, MYEF2, HLA-DQA1, YBX1, TFDP2, WDR4, PHKA1, FANCA, DAP3, COL9A2, CCDC148, KIR3DL1, DHRS2, AGPS, TRIM46, RELCH, ABR, OR5M1, DHCR7, DTWD1, PDYN, ZNF285, HBG2, LINGO1, ANKRD1, TLR3, CCDC93, PLSCR1, HYDIN, FECH, CAPN8, PDS5A, HOXD1, ABCD3, ADK, PRRC2C, GRIK4, SART1, TMEM132E, NDUFA1, PAPSS2, GOLIM4, COL18A1, ADAMTS12, RAB24, MATK, GTF2I, LMTK3, NCBP1, TCF20, MYH9, SOCS2, PHYHIP, MUC3A, IL17REL, AURKA, WT1, MED11, SLC22A7, MAP7D3, AKAP7, SV2C, CCND2, GXYLT1, HECW2, HDAC8, TLE2, MAP2K2, IQSEC1, SPTA1, HLA-DRB1, CENPA, CASKIN2, UNC13C, NPHP1, PRSS54, PRSS3, OR10T2, FAM228A, PPP6R1, CACNA1S, MGAT5, CAPN11, ARHGEF12, THAP3, SHH, MATCAP2, ADAM33, SLC25A13, ABLIM1, EHMT2, SNX7, TTBK2, MARK2, GARIN5B, RGPD8, TXNRD1, ZNF534, GGCX, SSBP4, AURKAIP1, UACA, TLCD2, ATG3, ANKRD36B, TIMM23, ATP9A, UROD, STAU2, RBMS2, KRABD2, ATP9B, SH3BGRL2, OTOGL, RHBG, HMBS, TPSAB1, JAK2, NDUFB6, SLC35B1, TRIP6, ZNF99, MYH6, SLC4A7, SLC68A1, TERF1, IL9R, CST9, NDUFA5, PITPNM2, CACNA1G, ALAS2, NCKAP1, ATP6V0A4, ZC3H4, CCDC152, OR6C76, AFDN, RET, KDM6A, KIF26A, PSMC3IP, DENND3, CHRNA6, ERCC4, GAP43, RAB2A, FGFBP3, KNCN, KIRREL3, ZNF598, CEP85, EIF3M, CLCF1, SRRM2, SLC2A2, CTBP2, SULT1C3, RPIA, TMEM183A, XG, PALLD, NEB, NCOR2, EPS15L1, SHROOM4, ATP4A, ZNF81, MFGE8, GON4L, MCRS1, CES2, SLK, SYCP3, PRKAR1B, CPAMD8, CHEK2, GSDMC, UBE2E1, PRKN, CMKLR1, MTMR14, SLC17A9, DNAH14, KRTAP5-10, WNK1, DDX60L, CHD5, ANKRD36C, UQCC4, RFPL4AL1, ATP1A1, HDGF, RFX7, EIF2B1, WDPCP, SHOX, AKT1, GHRHR, FBRS, MUC6, SERPINF2, HDGFL2, MAGEB3, TSGA10IP, VPS13A, KIR2DL1, BLTP3B, SMS, DCAF13, PROC, PRCD, HLA-DRA, ITCH, SERF1B, TMCO5A, VIPR1, HBA1, SETX, TMEM145, MEPE, ZDBF2, STIM2, CCDC78, C4B, TENM2, JMY, C1QBP, LTBP1, APC2, CEP70, STK11, ABCA5, PLCG2, EIF3F, SGSM3, CXCR5, PRPF6, SGCA, ADAM22, GPM6B, TOGARAM2, PIBF1, ZNF717, CIAO3, NUDC, PADI3, RASGEF1A, TPMT, DCAF17, ADGRF1, NWD1, POLR3A, MYO5C, ATR, TMEM132D, INPP4B, GPC1, PRB3, ZNF493, MYH2, CLUH, FBXL4, HTR3A, BRME1, CBX6, EPB41L5, PTPRJ, TUBGCP5, NOTCH4, MN1, ZNF219, DGKH, HCN4, PTP4A2, INTS2, DTYMK, SLC22A25, DGKK, CUL7, PIK3R3, TFAP2B, NOC2L, PRODH, GRPR, CACFD1, PTGIR, OTOG, FGD2, LILRB5, CRIP2, MTSS1, MUC12, SRRM5, FARP1, SYNE1, MTCL1, STK32A, TRAK1, NDRG4, PRRT1, RECQL4, MAPK8IP3, MRPS11, SEC31A, SRPK2, ADM5, NEURL4, PAPLN, GAK, ZNF229, HAX1, DLGAP3, ACE, NDST1, GRM7, KIR2DS4, SMAD4, MUC4, AK1, KMT2E, TRIM3, PARVB, CCNE2, ICA1, ACSM4, NPBWR2, CORO2B, NOP56, SNAP91, SPATA31C2, ZNF785, COPA, CA7, HELZ2, PIEZO1, ANO8, DYNAP, ETFA, BCL2L11, NPFFR2, CLCNKA, STPG3, SERPINB12, IZUMO4, SKIC3, ZNF740, CHAF1B, CTDSP2, LRRC26, GUCY2D, ELAVL2, MTA1, SP100, TNNC1, TAGLN, NICOL1, CA12, MUC16, CACNA2D1, SLC22A14, LILRB3, AFAP1, MACF1, MINDY1, PDZD7, IDUA, EEF1G, FRG1, PLOD3, PLK5, HOXD11, A2ML1, EGFR, LGALS4, DAZL, CDK9, LYST, TMPRSS2, CD1E, RRP7A, PDXDC1, ITSN1, HNF1B, PRSS1, NELFE, GNPTG, MGAT3, MAFA, TEDC1, PRPF40A, OR2T3, APOBEC3A, TTN, MUC19, CSKMT, PEMT, LIMK2, SH3BP2, BUB3, GCN1, TAS2R43, CD3E, HPF1, CHD4, TRIM49C, IGSF11, RNLS, CAPNS1, ZNF618, HKDC1, VPS50, B4GALNT1, PRDM16, P3H2, SSC4D, PTX4, RRM2B, MAN1A1, ABCC11, HDAC4, IFRD1, RHEBL1, TRAF2, RFXANK, ADD2, PRB2, PEX6, LOC102724197, RAB3IL1, RRP12, COL6A1, CYP2A6, RBM10, USP11, APC, SLC7A7, KIR2DL4, TCF7L2, ICA1L, WDR18, UBA1, CAMTA1, COL10A1, TBPL2, CLEC18B, MDGA2, SPNS1, LRIG1, DSCAM, DACT3, FHIP1B, CYBC1, DPY19L4, DNAH9, FTL, SLC2A14, WDHD1, PPP1R13L, FBXL22, CCL21, HPS3, LRRK1, PBXIP1, HELLS, TTC17, CC2D1A, DEF8, TMUB1, GOLGA6L2, USP48, ZNF548, RIC3, SLC25A16, NHLRC3, AVPR2, NOS1, ASPRV1, PAFAH1B3, RALGAPA1, KCNQ2, SETD2, DMTF1, PRKCE, PPEF2, NCKAP1L, CD1C, MTCL3, GPR107, FKBP2, TRANK1, RREB1, SSH2, PCYOX1L, SMOX, KIAA1549L, USP34, ZDHHC14, GPR156, EML1, ELP3, SRSF3, EIF2S3, PRDM9, TAS2R31, PDE1A, NRP2, CD101, SSBP3, TBC1D8B, CHORDC1, RNF213, PBX1, VLDLR, MYO16, ZNF69, SLC25A11, OSGIN1, TPTE, ATP6V1B1, TFE3, ADAMTSL5, KMT5C, CD248, POTEC, FANCL, PIF1, SDHA, INF2, SLC30A5, PDE4DIP, FCGR2B, UBR3, XRCC1, PRRG2, MYO1F, CACNA1D, HSPH1, WIPF2, BEX5, NEDD8-MDP1, HERC1, GCKR, MUC22, SEMA6B, HDAC5, ENTPD5, CACNG8, EIF2AK4, TMEM65, FAM120C, SHANK3, SHROOM3, CDC45, APCS, CYB5B, SCN9A, SH3BP1, ADCY4, DHRSX, TCIM, SLX4, RB1CC1, HSD17B3, JPH3, SLC22A23, DCAF8, NAT9, LHB, HSPA9, MED12, FRG2, FOCAD, RFNG, TIMELESS, TMEM131L, ZAN, POU2F3, ERCC2, HTR3D, POGZ, SH2B2, OR8U1, CYB5D2, MUC2, PPARGC1A, SORCS3, CASP2, MORC2, SP3, CCDC40, HMCN1, CANX, GAPDHS, SLC2A4, CCDC197, COL1A2, SLC9A3, OGT, PLCB3, CHD3, CRAT, KCNJ12, OR2D3, FXYD6, KIR3DL2, ABCB11, CCNL1, TFCP2L1, STK40, ACBD4, SMURF1, PMS1, CWH43, RNF41, GABRA3, PPP1R11, PPARG, ATP8B2, ABCA2, E2F6, PLD2, PTPN6, RBPMS, TRIOBP, UTF1, SLC34A2, NPM1, LDLRAD3, ACSBG1, RNF182, CBX2, CAMK2B, PALD1, AQP1, PREX1, PLCB1, MCRIP2, ACACB, GOLGA8B, OSBPL8, APP, BMP2K, MYDGF, ZNF709, MICAL2, ITGA2, SLX9, UNC5A, FOXE1, ADGRD1, DYNLRB1, DUSP10, HBE1, NYAP1, ARHGDIB, NF2, LCA5, CDH1, ACAD11, PHLDB1, HNF4A, MKNK2, CYLD, MAP3K15, GATA5, YIPF1, PTPRR, WDR87, SALL3, FSD1, CAPN3, OLFM1, NOTCH3, COL7A1, ABCC6, FBXL19, OR2T35, AR, ADGRV1, KHDRBS3, DRC4, SMOC2, SYNE2, SYTL1, PRDM11, IMPG2, ANO9, DMAP1, SHANK1, ROM1, IPO11, VCF2, CLRN3, ACOT8, HUWE1, RRBP1, AS3MT, CDKN2B, ITPR2, CUL3, RUBCN, EYS, ATF2, SAXO4, DLEC1, PROSER3, MYO9B, TRAPPC13, MYLK3, SLC2A9, IRAG1, PUM3, SRCIN1, C22orf15, ICAM2, ANKRD6, CERS4, MLLT1, MAGEB4, ANO1, SHISAL1, ERCC6L, ZNF284, RARS1, IFI16, FBLIM1, COBL, WDR97, NOP14, DGCR6L, MERTK, ANGEL2, CRMP1, SLITRK1, ZNF100, IGFL2, HEG1, PIAS4, BFSP1, ITGB4, CAMSAP2, SUSD4, TMEM255B, CATSPERE, RARA, FAM234B, ITPKB, ZNF114, ATP10A, FBN3, TAF1, ZKSCAN2, ZDHHC13, HOXC13, PKD1L2
